Source: Rummagene, which extracts columns of genes from supplementary tables. Genes are given as human symbols even where the study used another organism, and not in the table's order.

Genes (10): ATP5PF F10 F11 F12 F2 F3 F5 F7 F8 F9
Column: pharmaceutics-15-01422.nxml--Formulation
Caption: of variables, the algorithm has found a suitable design with 15 default experimental runs (**Table 3**)  Composition of design batches as per the custom design and characterization reportF8F10F15F12F7F4F3F9F1F11F2F6F14F13F5

Paper: PMC10223599
